Paper: PMC6296081
Source: Rummagene, which extracts columns of genes from supplementary tables. Genes are given as human symbols even where the study used another organism, and not in the table's order.

Column: 13287_2018_1088_MOESM1_ESM.docx-0-Gene_name
Caption: reactions were repeated in triplicate, and the primer sequences are listed in Additional file **1**  Table S1. Quantitative RT-PCR primer sequences. Table S2 Antibodies used for immunofluorescence and FACS analysis. (DOCX 19 kb)
Genes (13): FOXC2 FLII NRP1 VWF CD34 SOX2 NANOG GSC ETV2 CDH5 PROM1 ERG PECAM1
